Paper: PMC11141905
Gene lists read by software from the paper's tables and supplementary files (Rummagene). Names were converted to human gene symbols, whatever the organism studied; row order is not kept.

Column: jciinsight-9-177182-s090.xlsx-Figure_4B-Unnamed_0
Genes (10): PAX5 CXCR4 MX1 CD83 PRDM1 IL10RA CD40 CD74 POLH BTK

Column: jciinsight-9-177182-s090.xlsx-Figure_4D-Unnamed_0
Genes (16): SELPLG PAX5 BTLA CD83 IL21R FYN IL4R ETS1 CD40 CD79B TRIM5 TNFRSF13B CXCR4 STAT3 MAPK3 BTK
